Paper: PMC5381602
Gene lists read by software from the paper's tables and supplementary files (Rummagene). Names were converted to human gene symbols, whatever the organism studied; row order is not kept.

Column: evx005_Supp.xlsx-Table_S1-Unnamed_1
Caption: Click here for additional data file
Genes (140): GNAT2, GNB5, GART, CRYBB3, SLC24A1, AHR, SLC24A2, HOXB5, PDC, RARA, RGS9, CRB1, PROM1, CRYBB2, PDE6G, RBP1, GUCA1B, RS1, RHAG, PSMC1, PDE6H, PDE6D, CRYGS, GUCY1B1, HNF1A, BDNF, RARB, NOTCH1, GAPDH, PAXIP1, AIPL1, RP1L1, RBP3, HOXD13, GNB1, ENO1, STRA6, MYC, NACA, LRAT, ARR3, SAG, RAG1, RPE65, RDH12, POLA1, GRK1, RDH8, GAS6, EFHD1, GUCY1A1, CALR, RHOB, CNGB3, DHH, ARRB2, RPL22, RLBP1, HMGB2, CNGB1, NRL, CRABP1, MFGE8, CD36, ABCA4, NR2E3, RAG2, RPS27A, LDHB, ODC1, ANP32E, PGK1, RGS9BP, SRC, CRYBA1, CNGA3, ACTG1, TRPA1, GUCY2F, HOXC6, RP1, ADGRV1, RHOG, CRYAB, UNC119, RARG, MAFB, ANXA2, GNB2, ZEB2, UBB, RRH, CRYM, GNAT1, CRYGN, GRK7, CRYBA2, PDE6C, NONO, OTX2, MOS, PPP2R1A, RNMT, PDE6B, RDH14, HOXC8, GUCY2D, JUN, UBC, RCVRN, HOXA13, RGR, RDH5, RPL38, PRPH2, CRYZL1, USH1C, RORB, HOXD12, RPS20, CRYBB1, NGF, RBP4, SHH, CRYZ, GNGT2, CRYL1, ACTB, GNB3, CALM1, HNRNPD, CNGA1, BMP2, GUCA1A, ALB, CDHR1, MERTK, CRYBA4, CRYAA, RHOC

Column: evx005_Supp.xlsx-Table_S4-Unnamed_1; evx005_Supp.xlsx-Table_S11-Unnamed_1
Caption: Click here for additional data file
Genes (142): GAPDH, CRX, CRYBB1, PROM1, CRYGS, PDE6H, PAXIP1, HOXD12, POLA1, GNB2, CRYBA2, MOS, CRABP1, SAG, RNMT, MFGE8, PDE6D, GUCY1A1, RARA, GUCY1B1, RHAG, CALR, RPE65, ABCA4, HOXA13, PDE6C, GUCY2D, ACTB, RPS27A, RORB, RAG2, RPS20, RGS9, RPL22, GPR149, CRYZ, PSMC1, TRPA1, RBP1, PDE6B, RBP3, RARB, HMGB2, CRYAB, CNGB1, ANXA2, GNB3, RLBP1, CNGB3, RDH5, RS1, ARR3, BDNF, SRC, CRYL1, GUCA1B, HOXB5, PDC, NRL, RRH, RHOB, CALM1, SHH, PTK2, GUCY2F, CRYBB2, ARRB2, CNGA3, RHOC, CRYBA4, JUN, HOXC8, NACA, SLC24A2, ENO1, GNB1, MERTK, RP1L1, UBC, UNC119, GRK1, HOXD13, RP1, NEURL1, AHR, TRIB2, GUCA1A, PCDH15, CD36, ACTG1, CRYAA, PRPH2, GAS6, GNAT2, ADGRV1, CRYM, RDH12, CRB1, PGK1, HNRNPD, HNF1A, RAG1, RBP4, GNB5, LRAT, CRYBA1, PPP2R1A, NGF, GNAT1, RARG, GRK7, NONO, CNGA1, DHH, EFHD1, RGR, MYC, RHOG, MAFB, OTX2, RDH8, ANP32E, GART, RDH14, ODC1, LDHB, PDE6G, HOXC6, RGS9BP, USH1C, NR2E3, NOTCH1, OPN3, BMP2, CRYBB3, ZEB2, CRYGN, CDHR1, CRYZL1, AIPL1, RPL38, GNGT2

Column: evx005_Supp.xlsx-Table_S8-Unnamed_1
Caption: Click here for additional data file
Genes (130): GNB2, CALM1, UNC119, GNGT2, ADGRV1, GUCY2F, CNGA3, PDE6C, NOTCH1, HOXD13, HOXD12, MYC, RNMT, RP1, PDE6H, CRYBA2, PROM1, PDE6B, CRYBA1, RPE65, GPR149, GRK1, USH1C, NRL, SLC24A2, RDH8, GNB3, GAS6, RBP3, RPS27A, GUCA1A, GUCY1A1, BMP2, GUCY1B1, RARG, RRH, ACTB, GRK7, PRPH2, PDE6D, SAG, PTK2, RPL38, MOS, BDNF, SHH, CALR, GUCY2D, NEURL1, HOXC8, NONO, ARR3, HOXC6, RGS9, NACA, GNAT2, RDH5, CRYGN, RP1L1, AIPL1, TRPA1, RS1, ABCA4, HMGB2, RARA, MAFB, RGR, CRYAA, RARB, RDH14, HOXA13, RHAG, CRYL1, PDC, UBC, CRB1, CRYAB, JUN, PSMC1, NR2E3, RPS20, OTX2, RHOB, RBP4, RAG2, TRIB2, RBP1, RDH12, HOXB5, ZEB2, AHR, SRC, PDE6G, NGF, POLA1, GNB1, HNRNPD, EFHD1, GAPDH, CRYZ, OPN3, PPP2R1A, MERTK, CRYM, RHOC, PAXIP1, RGS9BP, ANXA2, ANP32E, CNGB3, ACTG1, RAG1, RHOG, PCDH15, RPL22, LRAT, CD36, DHH, CDHR1, RLBP1, GUCA1B, LDHB, CRYGS, MFGE8, CRX, RORB, GNAT1, GART, GNB5, ODC1

Column: evx005_Supp.xlsx-Table_S10-Unnamed_1
Caption: Click here for additional data file
Genes (76): PTK2, SLC24A2, GNB3, RS1, RNMT, ACTG1, GRK7, GRK1, RDH14, RGS9BP, CALM1, RPL38, GUCY1B1, RDH8, GAS6, MERTK, RARB, RDH12, CRYAA, GUCY1A1, GAPDH, RARG, TRIB2, CNGA3, GNGT2, PSMC1, SRC, GNB5, ODC1, GNAT2, PRPH2, PDE6H, BMP2, UNC119, NGF, CRYZ, RHOB, HNRNPD, CRB1, GUCA1A, NACA, LRAT, MYC, RPS20, OPN3, RGR, AIPL1, RDH5, CRX, PPP2R1A, CDHR1, PDC, CRYBA2, RARA, ANP32E, PDE6C, RPE65, LDHB, ANXA2, MAFB, HMGB2, NRL, RPS27A, JUN, PDE6D, AHR, NONO, CRYL1, ARR3, RHAG, RHOC, ZEB2, CALR, GNB1, CRYAB, RPL22

Column: evx005_Supp.xlsx-Table_S12-Unnamed_1
Caption: Click here for additional data file
Genes (139): RHOG, RGR, CNGA3, HOXC8, PAXIP1, CRYBA1, CRYBB2, MFGE8, RNMT, USH1C, GUCY2F, RARG, RP1L1, NEURL1, ACTG1, MAFB, RDH12, GUCY1B1, RARB, CRYBB3, GART, RS1, SLC24A2, CRYBA2, CNGA1, AIPL1, RAG1, RDH14, CALR, PDE6C, PROM1, SRC, GUCA1A, GNGT2, UBB, ACTB, HOXB5, GNB5, GUCY2D, GAPDH, CRYZ, HOXD13, GRK7, GRK1, CRX, HNRNPD, RAG2, GUCA1B, ARR3, ALB, HOXD12, CDHR1, GPR149, HOXA13, SAG, CRYL1, PGK1, RORB, GUCY1A1, PRPH2, MYC, RPE65, CRYGS, OPN3, ADGRV1, CNGB3, AHR, SHH, PDE6B, RGS9BP, RBP3, BMP2, PDE6H, ENO1, ZEB2, NGF, PDC, GNAT2, CD36, LRAT, STRA6, RARA, RPS27A, UNC119, LDHB, RPS20, RBP1, RLBP1, CRYZL1, CRB1, BDNF, PDE6G, CRYGN, RP1, MERTK, NONO, RGS9, NACA, EFHD1, ANXA2, PCDH15, SLC24A1, RBP4, CRYAA, PTK2, PSMC1, HOXC6, RRH, GNB3, JUN, CNGB1, NOTCH1, POLA1, CRYBA4, CALM1, CRYM, RDH5, GNAT1, RDH8, OTX2, DHH, CRYAB, HNF1A, RHAG, RHOC, NR2E3, RHOB, ANP32E, MOS, CRABP1, CRYBB1, GNB1, RPL38, HMGB2, TRPA1, PDE6D, GAS6, ABCA4, RPL22

Column: evx005_Supp.xlsx-Table_S14-Unnamed_1
Caption: Click here for additional data file
Genes (20): HOXA13, BDNF, ENO1, GART, PAXIP1, POLA1, JUN, AHR, HMGB2, MOS, MAFB, BMP2, RAG2, RNMT, RAG1, NGF, HNF1A, ZEB2, PSMC1, MYC
